Source: Rummagene, which extracts columns of genes from supplementary tables. Genes are given as human symbols even where the study used another organism, and not in the table's order.

Genes (7): ARL4C, SALL1, CDCA7, PIBF1, TRPM8, FBXL13, IRAK1BP1
Column: v1.xml-Table_2-NearestGene

Paper: PMC3952335
